Paper: PMC9816805
Gene lists read by software from the paper's tables and supplementary files (Rummagene). Names were converted to human gene symbols, whatever the organism studied; row order is not kept.

Column: main.nxml--Name
Caption: The features of the IGF system genes and their corresponding proteins are listed in **Table 1**  The features of the IGF system genes and their corresponding proteins in chickenIGF1IGF2IGF1RIGF2RIGF2BP1IGF2BP2IGF2BP3IGFBP1IGFBP2IGFBP3IGFBP4IGFBP5IGFBP7
Genes (13): IGFBP4, IGF2R, IGF2BP2, IGFBP2, IGFBP5, IGFBP7, IGF2BP3, IGFBP3, IGF1R, IGF2, IGF2BP1, IGFBP1, IGF1

Column: mmc2.xlsx-Table_S3-Table_S3_Primers_for_qPCR
Genes (17): IGF1R, IGFBP1, IGFBP5, IGF2, IGF2R, IGF1, IGF2BP1, IGFBP2, IGFBP3, IGFBP7, GAPDH, MYH6, IGFBP4, MYOD1, MYOG, IGF2BP3, IGF2BP2

Column: mmc2.xlsx-Table_S6-Unnamed_1
Genes (14): IGF2BP3, IGFBP4, IGF2R, IGFBP7, IGF2BP1, IGFBP1, IGF2, IGF2BP2, IGFBP5, IGF1R, IGFBP6, IGFBP2, IGF1, IGFBP3
